Paper: PMC11381744
Source: Rummagene, which extracts columns of genes from supplementary tables. Genes are given as human symbols even where the study used another organism, and not in the table's order.

Column: mmc1.docx-0-Gene
Genes (16): SLC3A2, PTGS2, ATP5F1A, MT-CO1, LPCAT3, ACSL4, SDHB, GCLC, UQCRC2, SLC7A11, OPA1, TF, TFRC, FTL, FTH1, NDUFB8

Column: mmc2.docx-0-Antibodies
Genes (8): OPA1, ATP5F1A, TFRC, NDUFB8, UQCRC2, TF, MT-CO1, SDHB
